Paper: PMC12280880
Gene lists read by software from the paper's tables and supplementary files (Rummagene). Names were converted to human gene symbols, whatever the organism studied; row order is not kept.

Column: pnas.2427124122.sapp.pdf-0-Gene_Name
Genes (5): COL1A1, GAPDH, IBSP, SP7, DMP1
